Source: Rummagene, which extracts columns of genes from supplementary tables. Genes are given as human symbols even where the study used another organism, and not in the table's order.

Genes (1793): AAK1, ABAT, ABCA1, ABCA4, ABCA5, ABCC5, ABCC8, ABCG1, ABCG4, ABHD3, ABHD6, ABLIM1, ABLIM2, ABTB2, ACAD9, ACADS, ACAP2, ACAP3, ACLY, ACO2, ACOT7, ACSS3, ACTN2, ACVR2B, ADAM11, ADAMTS1, ADAMTS13, ADAMTS14, ADAMTS17, ADAMTS2, ADAMTS20, ADAMTS3, ADAMTS6, ADAMTS9, ADAMTSL1, ADAMTSL2, ADAP1, ADARB2, ADAT1, ADCY2, ADCY5, ADCY8, ADCYAP1R1, ADD1, ADD3, ADGB, ADGRA3, ADGRL2, ADGRV1, ADHFE1, ADK, ADRA2C, AFAP1, AFAP1L2, AFF1, AFF3, AGRN, AGT, AGTPBP1, AIFM3, AIG1, AJAP1, AK5, AK9, AKAP13, AKAP6, AKAP7, AKT3, ALAS1, ALCAM, ALDH1A3, ALDH9A1, ALDOC, AMIGO2, AMOTL1, AMPD3, AMPH, AMZ1, ANK1, ANK2, ANKFN1, ANKRD11, ANKRD13A, ANKRD24, ANKRD27, ANKRD29, ANKRD33B, ANKRD49, ANKRD6, ANKS1B, ANO10, ANO3, ANO4, ANP32E, ANTXR1, ANTXR2, ANXA2, ANXA4, ANXA5, ANXA6, AOAH, AOX1, AP1S2, AP4B1, APBB2, APOA1, APPL1, AQR, ARFGEF3, ARGLU1, ARHGAP19, ARHGAP20, ARHGAP22, ARHGAP24, ARHGAP6, ARHGEF18, ARHGEF28, ARHGEF3, ARHGEF33, ARID4A, ARID5B, ARL4A, ARPP19, ARPP21, ARSG, ARVCF, ASIC4, ASPNAT, ASTN2, ATF4, ATG16L1, ATG7, ATP11C, ATP1B1, ATP2B1, ATP2B4, ATP8A1, ATP8A2, ATP9B, AXIN2, B3GAT1, B3GAT2, B3GLCT, B3GNT2, B4GALNT3, B4GALT6, BACH1, BACH2, BAIAP2, BARHL1, BARHL2, BBS7, BCAN, BCAR1, BCAR3, BCAS2, BCAT1, BCL11A, BCL11B, BCL6, BDNF, BEGAIN, BEND6, BEND7, BHLHE23, BIN1, BMP6, BMPER, BMPR1B, BNC2, BOC, BRAF, BRD1, BRD8, BRF1, BRINP2, BRINP3, BRSK2, BSN, BTBD7, BTBD8, BTBD9, BTRC, C1QTNF7, C2CD2L, C2CD5, CA10, CA8, CABP7, CACFD1, CACNA1B, CACNA1C, CACNA1D, CACNA1E, CACNA1G, CACNA1H, CACNA1I, CACNA1S, CACNA2D1, CACNA2D2, CACNA2D3, CACNB3, CACNG3, CACNG5, CADM2, CADPS2, CALB1, CALCR, CALCRL, CALD1, CAMK1D, CAMK2A, CAMK2B, CAMK2G, CAMK4, CAMKK1, CAPN7, CARTPT, CASK, CASKIN2, CASR, CAT, CAV1, CBFA2T2, CBLN2, CBLN4, CC2D1B, CCBE1, CCDC141, CCDC85A, CCDC85C, CCDC88A, CCK, CCND2, CCNH, CCNY, CCSER1, CD82, CD99L2, CDC42BPB, CDC42SE2, CDCA7L, CDH12, CDH13, CDH18, CDH2, CDH20, CDH22, CDH4, CDH7, CDH8, CDIN1, CDK14, CDK17, CDK5RAP1, CDK7, CDKL5, CDR2, CELF2, CELSR1, CEP112, CEP135, CEP250, CEP290, CETN3, CFAP221, CFAP54, CFAP74, CGNL1, CHAT, CHCHD2, CHD1, CHD4, CHEK2, CHGB, CHL1, CHN1, CHN2, CHODL, CHP1, CHRDL1, CHRM2, CHRM3, CHRNA3, CHRNA5, CHST1, CHST10, CHST13, CHST2, CHST8, CHSY3, CHUK, CIB2, CIRBP, CIT, CKB, CLASP1, CLEC16A, CLIP1, CLK4, CLMN, CLPX, CLSTN2, CLU, CLUH, CLVS2, CNGA3, CNIH3, CNKSR2, CNNM2, CNTN2, CNTN4, CNTN5, CNTNAP1, COBL, COBLL1, COL12A1, COL14A1, COL15A1, COL19A1, COL25A1, COL4A1, COL4A4, COL4A5, COL5A2, COL6A2, COL8A1, COMMD7, COPA, CPA6, CPE, CPEB3, CPN1, CPNE2, CPNE4, CPNE9, CPT1A, CRABP1, CRACR2B, CRAMP1, CRB1, CRH, CRHR1, CRHR2, CRIM1, CRMP1, CROT, CRTC1, CRY2, CRYBG3, CSGALNACT1, CSMD1, CSMD2, CSMD3, CTBP1, CTDSPL, CTNNAL1, CTSC, CTTN, CUX1, CUX2, CWC25, CXCL12, CXCL14, CYFIP1, CYTH1, CYTH3, DAAM1, DAAM2, DACH1, DAGLA, DAPK2, DAPK3, DAZAP1, DBI, DCAF17, DCAF6, DCLK1, DCLK2, DCN, DDAH1, DDRGK1, DDX24, DDX5, DECR1, DENND5A, DENND5B, DGAT2, DGKB, DGKH, DHRS11, DIP2A, DIP2C, DIRAS2, DIS3L2, DISC1, DISP3, DLC1, DLG2, DLGAP1, DMBX1, DMD, DNAJC11, DNER, DNM3, DOCK10, DOCK11, DOCK4, DOCK5, DOCK9, DOK5, DOK6, DOK7, DPF3, DPP10, DPP6, DPYD, DQX1, DRC7, DRD4, DRP2, DSCAML1, DSEL, DST, DSTN, DUSP10, DUSP14, DYNC1H1, DYNC1I1, DYNC2H1, DYNLL1, DYNLL2, DYRK2, DYSF, EBF1, EBF2, ECEL1, EDA, EDF1, EDIL3, EEF1A2, EEPD1, EFCAB14, EFHD1, EFHD2, EFNA5, EFNB2, EFR3A, EGFR, EHD4, EIF2B4, EIF4A2, EIF5B, ELAVL2, ELFN1, ELL, ELMO1, ELMOD1, EMB, EML1, EML4, EML5, EML6, EMX2, ENOX1, ENPP1, ENPP2, ENTPD1, EPAS1, EPB41L1, EPB41L2, EPB41L3, EPHA3, EPHA4, EPHA5, EPHB1, EPHB3, EPHB6, EPHX4, EPS8, ERBB4, ERC1, ERC2, ERLIN1, ESRRG, ESYT3, ETNK1, ETNPPL, ETV1, EVL, EXOC1, EXOC5, EXOSC9, EYA1, EYA2, EYA4, FABP7, FADS6, FAF1, FAM110B, FAM124A, FAM135B, FAM13C, FAM149A, FAM163B, FAM169A, FAM181B, FAM184A, FAM184B, FAM204A, FAM20C, FAM3C, FAM43A, FAN1, FANCA, FANCL, FAT1, FAT3, FAT4, FAXC, FBLN1, FBN1, FBN2, FBRSL1, FBXL17, FBXL7, FBXO34, FDFT1, FGD3, FGD4, FGD6, FGF12, FGF14, FGF18, FGF9, FGFR2, FGFR3, FHL1, FHL5, FHOD3, FIBCD1, FIGN, FILIP1L, FMN1, FMNL2, FMOD, FN1, FNBP1, FNDC4, FOXB1, FOXG1, FOXO1, FOXP1, FOXP4, FRMD4A, FRMD4B, FRMD5, FRMPD3, FRMPD4, FSTL1, FSTL4, FSTL5, FTO, FUT9, FXN, FYN, GAB2, GABARAPL1, GABARAPL2, GABBR1, GABBR2, GABRA1, GABRA2, GABRA4, GABRB2, GABRB3, GABRD, GAD1, GAD2, GADL1, GALNT1, GALNT11, GALNT13, GALNT14, GALNT18, GALNT7, GALNT9, GALNTL6, GANC, GAREM1, GAS2, GATA2, GATA3, GBE1, GBF1, GCNT4, GDAP1, GDPD5, GET4, GFRA1, GFRA2, GGA2, GGACT, GGCT, GHR, GINM1, GJA1, GJD2, GK5, GLI3, GLIPR2, GLIS1, GLIS3, GLRA2, GLUL, GMPPB, GNAI3, GNB4, GNPTAB, GORAB, GPAM, GPATCH1, GPC1, GPC3, GPC6, GPCPD1, GPHN, GPM6A, GPM6B, GPR157, GPR26, GPR37, GPR37L1, GPR63, GPR88, GPSM2, GRAMD1B, GRAP2, GRB10, GREM2, GRIA1, GRIA2, GRIA3, GRIA4, GRID1, GRID2, GRIK1, GRIK3, GRIK4, GRIN2A, GRIN2B, GRIN2C, GRIN3A, GRIP1, GRIP2, GRK3, GRM1, GRM3, GRM4, GRM5, GRM7, GRM8, GTF2B, GTF2I, GTF2IRD1, GUCY1A2, GULP1, HACD1, HACD2, HAPLN4, HCN1, HCRTR2, HDAC4, HEATR5A, HECTD2, HECTD4, HECW1, HECW2, HGF, HHAT, HHATL, HIPK2, HLF, HMBOX1, HMBS, HMGCR, HMGCS1, HNRNPA2B1, HNRNPDL, HOMER2, HPCA, HPCAL1, HPS3, HPSE2, HRH1, HS2ST1, HS3ST2, HS3ST5, HSPA12A, HSPD1, HTR1B, HTR2A, HTR2C, IARS2, ID2, IDS, IFIH1, IFT122, IFT140, IFT46, IFT88, IGDCC4, IGF1, IGFBP2, IGFBP5, IGSF11, IGSF3, IKBKB, IL1RAPL1, IL1RAPL2, IL6ST, ILDR2, INA, INPP4A, INPP4B, INPP5A, INTS1, IPO13, IQSEC1, IQSEC3, IRAK1BP1, IRAK2, IRF8, IRX1, IRX2, IRX3, IRX4, ISM1, ITGA2, ITGA6, ITGA8, ITGB1, ITGB1BP1, ITGB5, ITM2B, ITM2C, ITPK1, ITPR2, ITPR3, JARID2, JMJD7, JPH1, JUND, KALRN, KANSL1, KAT2B, KBTBD11, KBTBD3, KCNA2, KCNAB2, KCNC1, KCNC2, KCND2, KCND3, KCNG2, KCNH5, KCNH7, KCNH8, KCNIP1, KCNIP2, KCNIP4, KCNJ3, KCNJ6, KCNK10, KCNMA1, KCNN2, KCNQ2, KCNS3, KCNT1, KCTD15, KCTD16, KCTD5, KCTD8, KDELR2, KDM1B, KDM3B, KDR, KHDRBS2, KIAA1217, KIF13B, KIF1A, KIF21A, KIF21B, KIF26A, KIF26B, KIF2A, KIFC3, KIT, KITLG, KLF12, KLHDC8A, KLHL1, KLHL12, KLHL17, KLHL2, KLHL20, KLHL32, KLHL5, KNDC1, KPNB1, KRIT1, KSR2, LAMA2, LAMA4, LAMA5, LAMB1, LAMP2, LAMP5, LANCL2, LAPTM4B, LARS2, LCA5, LCOR, LDLRAD3, LEF1, LEKR1, LFNG, LGI1, LGR5, LHX1, LHX2, LHX5, LHX9, LIAS, LIMCH1, LINGO2, LINGO3, LMBR1, LMO1, LMO2, LMO4, LMO7, LMTK2, LNX1, LPCAT2, LPIN2, LRBA, LRCH1, LRFN5, LRP1B, LRP4, LRP8, LRRC1, LRRC45, LRRC4C, LRRK1, LRRK2, LRRN1, LRRN3, LRRTM3, LRRTM4, LRTM2, LSM14B, LTBP1, LUC7L3, LUZP2, LYPD1, LYPD6, LYPD6B, LYST, LZTR1, MADD, MAF, MAFA, MAGI1, MAGI2, MAGI3, MAML2, MAN1A1, MAN1A2, MAN1B1, MAN1C1, MANEA, MAP1A, MAP2K5, MAP3K1, MAP3K15, MAP3K9, MAP4K4, MAP7D2, MAPK12, MAPK8, MAPK8IP1, MARCKS, MARCKSL1, MARK3, MAST2, MAST4, MBD5, MBNL2, MBNL3, MBOAT1, MBP, MCC, MCF2, MCTP1, MCU, MDFIC, MDGA2, MDH1, MDH2, MDN1, MEF2C, MEGF11, MEIS1, MEIS2, MEX3B, MGAT4A, MGAT4B, MGAT4C, MGAT5B, MGST1, MGST3, MICAL2, MICU1, MID1, MITF, MKNK2, MLEC, MMP17, MN1, MNS1, MOCOS, MOXD1, MPC1, MPC2, MPDZ, MPP3, MPP4, MPP7, MRAS, MREG, MRPL45, MRPS5, MRPS9, MRRF, MSANTD4, MSH4, MSI2, MSMO1, MSRA, MSRB3, MTA1, MTCL1, MTIF2, MTMR6, MTNR1A, MTSS1, MTUS1, MVB12B, MXRA8, MYH9, MYLK, MYLK3, MYO10, MYO16, MYO1A, MYO1B, MYO1D, MYO1E, MYO3A, MYO3B, MYO7A, MYT1, NAA60, NABP1, NACC2, NAP1L1, NAPEPLD, NARF, NAV2, NAV3, NBN, NCALD, NCAM2, NCAPD2, NCF1, NCKAP5, NDFIP2, NDNF, NDRG3, NDRG4, NDST2, NDST4, NDUFAB1, NEBL, NECAB1, NECAB2, NECAB3, NEDD4L, NEFL, NEK11, NEK3, NEK7, NELL1, NELL2, NETO1, NETO2, NEURL1, NF1, NFIA, NFKB1, NFRKB, NFS1, NGB, NGEF, NGF, NHP2, NHSL1, NID1, NIPAL2, NIPAL3, NKAIN2, NKAIN3, NKAIN4, NKTR, NMBR, NMI, NOC4L, NOL4, NOL9, NOP2, NOS1, NOS2, NPAS3, NPNT, NPSR1, NPTX1, NPTX2, NPY2R, NR1D2, NR2F1, NR2F2, NR4A3, NR5A2, NRCAM, NRG1, NRG3, NRIP1, NRIP3, NRN1, NRP1, NRP2, NRSN1, NRXN1, NRXN3, NSMF, NT5DC1, NTAN1, NTMT1, NTNG1, NTNG2, NTS, NTSR1, NUAK1, NUBP1, NUDT12, NUDT3, NUP54, NUP88, NUP93, NWD2, NXN, NXPH2, NXPH3, NYAP2, OAZ1, OCIAD1, OGDHL, OGT, OIT3, OLFM1, OLFM2, OLFM3, OPRL1, OPRM1, OSBPL10, OSBPL3, OSBPL5, OSBPL8, OSTN, OTOA, OTOG, OTUD7A, OTULIN, OTX2, P2RX5, P2RY1, P2RY14, P3H2, P3H3, P3H4, PACS2, PALD1, PALLD, PANK1, PAPPA, PAQR8, PARD3, PARD3B, PARP11, PARP6, PAX3, PBX1, PCDH17, PCDH18, PCDH19, PCDH20, PCDH7, PCDH8, PCDH9, PCLO, PCOLCE2, PCSK1, PCSK2, PCSK6, PDCL, PDE4D, PDE5A, PDE6D, PDE8A, PDE9A, PDGFA, PDGFC, PDGFD, PDHB, PDHX, PDIA5, PDK3, PDSS2, PDZD2, PDZRN3, PDZRN4, PEAK1, PELI2, PENK, PER2, PEX5L, PFN2, PGAM5, PGAP1, PGRMC1, PGS1, PHACTR1, PHACTR2, PHACTR3, PHF19, PHKA2, PHLDA2, PHLDB2, PHRF1, PHYHIPL, PI4K2B, PIEZO2, PIGG, PIK3C3, PIK3IP1, PINK1, PIP5K1B, PIP5K1C, PITPNA, PITPNC1, PITPNM2, PITPNM3, PITRM1, PKD2, PKIB, PKNOX2, PLAGL1, PLCB1, PLCD4, PLCE1, PLCH1, PLCH2, PLCL1, PLCXD1, PLCXD3, PLD5, PLEC, PLEKHA7, PLEKHG1, PLEKHG4, PLEKHH2, PLEKHM1, PLIN2, PLK2, PLP1, PLXDC1, PLXNA1, PLXNA2, PLXNB1, PLXNB2, PLXNC1, PLXND1, PMEPA1, PMM2, PMS2, PNLDC1, POC1A, PODXL2, POLR3E, POPDC1, POSTN, POU3F2, POU3F4, POU6F2, PPARGC1A, PPEF1, PPFIA2, PPFIA4, PPFIBP1, PPM1E, PPM1J, PPM1L, PPP1CC, PPP1R12A, PPP1R12B, PPP1R13B, PPP2CA, PPP2R2B, PPP2R2C, PPP2R3A, PPP2R5A, PRDM5, PRDX1, PRELID1, PREPL, PREX1, PREX2, PRICKLE1, PRICKLE2, PRIMA1, PRIMPOL, PRKCA, PRKCH, PRKCZ, PRKD1, PRKD3, PRKG1, PROM1, PRPF39, PRPF40A, PRPS2, PRR16, PRR5, PRRC2C, PRSS12, PSAT1, PSD, PSD2, PSD3, PTBP3, PTCHD1, PTGFRN, PTGR1, PTK2, PTN, PTPN13, PTPN3, PTPN5, PTPRD, PTPRF, PTPRG, PTPRK, PTPRM, PTPRS, PTPRT, PTPRZ1, PURA, PUS7L, PVALB, PXDN, PXK, QKI, QTMAN, R3HDM1, RAB20, RAB26, RAB33A, RAB37, RAB38, RAB3B, RAB3C, RAB3GAP1, RAB3IL1, RABEPK, RABGAP1L, RABL6, RAD21, RAD21L1, RADIL, RAF1, RAI14, RALBP1, RALGAPA2, RALYL, RAMP3, RAP1GAP2, RAP1GDS1, RAPGEF5, RAPH1, RARB, RARS2, RASD2, RASGEF1B, RASGEF1C, RASGRP3, RASL10B, RBBP6, RBFOX1, RBM25, RBM5, RBMS3, RCAN3, RCBTB1, RDH10, RELT, REPS2, RERE, RERGL, REXO4, RFTN1, RFX7, RGL1, RGMA, RGS11, RGS19, RGS20, RGS3, RGS6, RGS7, RGS9, RHOA, RICTOR, RIMBP2, RIMKLB, RIMS1, RIMS3, RIMS4, RIT2, RMDN3, RND3, RNF130, RNF145, RNF150, RNF157, RNF220, ROBO1, RORA, RORB, RPH3A, RPL22L1, RPRD2, RPS15, RPS17, RPS29, RPS6KA3, RPS6KA5, RRP12, RSPO1, RSPO3, RSRC1, RSRP1, RTN4RL1, RUNX1T1, RUSC2, RXFP1, RYR2, SAMD3, SAP30, SARAF, SASH1, SAT1, SATB1, SATB2, SBK1, SBSPON, SCAMP1, SCARB2, SCG2, SCG3, SCGN, SCLT1, SCLY, SCN4B, SCRN1, SCUBE1, SDHD, SDK1, SEC14L1, SEC61A2, SEMA3A, SEMA3C, SEMA3D, SEMA3E, SEMA4D, SEMA4G, SEMA5B, SEMA6A, SERINC5, SERPINE2, SERPINE3, SERPINI1, SERTAD4, SERTM1, SESN1, SESN3, SF3B1, SFMBT2, SFRP2, SFXN2, SGCD, SGCG, SGCZ, SGK1, SGK2, SH3BGRL2, SH3BP2, SH3BP4, SH3GL2, SH3KBP1, SH3PXD2A, SH3PXD2B, SH3RF3, SHANK2, SHF, SHISA2, SHISA9, SHOX2, SHROOM2, SHROOM3, SIAH3, SIPA1L1, SIPA1L2, SKP1, SLC12A2, SLC12A3, SLC12A4, SLC12A5, SLC15A2, SLC16A6, SLC17A6, SLC1A3, SLC22A23, SLC24A2, SLC25A29, SLC25A4, SLC27A6, SLC2A13, SLC31A1, SLC32A1, SLC35C1, SLC35F4, SLC36A4, SLC38A2, SLC39A11, SLC44A5, SLC4A10, SLC4A11, SLC4A4, SLC4A7, SLC5A8, SLC6A1, SLC6A17, SLC6A6, SLC6A7, SLC7A1, SLC7A10, SLC8A1, SLC9A5, SLCO3A1, SLCO5A1, SLIT1, SLIT2, SLITRK2, SLITRK3, SLITRK4, SLITRK6, SLK, SLTM, SMAD1, SMG1, SMOC1, SMOX, SMTNL2, SMURF1, SNCA, SNCG, SNPH, SNTB1, SNTG1, SNTG2, SNX13, SNX14, SOD1, SOD2, SORCS2, SORCS3, SOSTDC1, SOX21, SOX5, SOX6, SPAG16, SPCS1, SPCS2, SPHKAP, SPOCK1, SPOCK2, SPON1, SPP1, SPSB1, SPTAN1, SQLE, SREBF2, SRGAP1, SRPK1, SRPK2, SRRM4, SRSF1, SRSF5, SSH2, SST, ST18, ST3GAL1, ST6GAL2, ST6GALNAC3, ST6GALNAC5, ST8SIA2, ST8SIA5, ST8SIA6, STAC, STARD4, STARD7, STAT4, STEAP3, STMN1, STMN2, STON2, STRIP2, STX3, STXBP4, STXBP5L, STXBP6, SUGP1, SULF1, SULF2, SURF4, SV2A, SV2B, SV2C, SVEP1, SVIL, SYCP1, SYN2, SYNDIG1L, SYNE2, SYNGAP1, SYNPR, SYT1, SYT10, SYT12, SYT13, SYT14, SYT2, SYT6, SYT9, SYTL2, SYTL4, SYTL5, TAC1, TACC1, TACC2, TAL1, TANK, TBC1D30, TBC1D4, TBCCD1, TBL1XR1, TCERG1, TCF7, TCF7L2, TDRD12, TEAD1, TEKT1, TENM1, TENM2, TENM4, TESC, TET1, TEX11, TFAP2A, TFAP2B, TFAP2D, TFAP2E, TFDP2, TGFB2, TGFBI, TH, THAP4, THOC2, THOC5, THRAP3, THSD1, THSD7B, TIAM2, TIMP3, TKT, TLN2, TMBIM6, TMC3, TMC6, TMCC3, TMEFF1, TMEFF2, TMEM120B, TMEM123, TMEM132B, TMEM132C, TMEM163, TMEM178B, TMEM200B, TMEM200C, TMEM25, TMEM255B, TMEM260, TMEM50A, TMEM52B, TMEM59L, TMEM61, TMEM63C, TMEM65, TMEM9B, TMTC2, TMTC3, TMTC4, TNC, TNFRSF19, TNIP1, TNKS, TOB1, TOPAZ1, TOPBP1, TOX, TOX3, TP53BP2, TPBG, TPCN1, TPD52, TPD52L1, TRAF3, TRAK1, TRAP1, TRAPPC10, TRAPPC11, TRDMT1, TRERF1, TRHDE, TRIM37, TRMT6, TRPC3, TRPC4, TRPC5, TRPC7, TRPM1, TRPM3, TRPS1, TSHZ2, TSHZ3, TSPAN12, TSPAN18, TSPAN4, TSPAN5, TSPAN6, TSPAN7, TTBK1, TTC3, TTC38, TTC39A, TTC39B, TTC4, TTC8, TTLL4, TUB, TUBB4B, TUBE1, TUBGCP4, TYRO3, U2AF1, UBA6, UBE2Q2, UBLCP1, UBXN6, UCHL1, UFC1, ULK1, UNC119B, UNC5C, UNC5D, UQCR10, UROC1, USH1C, USP10, USP20, USP24, USP4, USPL1, UTRN, UXS1, VAMP1, VASH2, VAV2, VAV3, VCAN, VDAC2, VEZT, VGLL3, VIM, VIPR1, VPS13C, VRK1, VSNL1, VSTM2A, VSTM2L, VSTM4, VTN, VWC2, VWC2L, WAPL, WBP2NL, WDFY1, WDR17, WDR48, WDR59, WDR76, WDR86, WIPF3, WNT4, WSB1, WSCD1, WSCD2, WWC2, WWOX, XDH, XPNPEP1, XYLT1, YBX1, YPEL5, YWHAE, YWHAQ, ZBTB47, ZC3H13, ZCCHC17, ZCCHC7, ZDHHC20, ZDHHC21, ZDHHC6, ZDHHC7, ZDHHC8, ZEB1, ZEB2, ZFAND3, ZFAT, ZFC3H1, ZFHX3, ZFHX4, ZFP91, ZFPM2, ZFYVE28, ZFYVE9, ZHX1, ZNF292, ZNF385B, ZNF385C, ZNF438, ZNF521, ZNF536, ZNF608, ZNF704, ZNF804B, ZNF821, ZNF839, ZNFX1, ZSWIM6
Column: mmc5.csv--gene

Genes (970): AASS, ABCA2, ABCC5, ABCC8, ABCG4, ABHD12B, ABHD3, ABHD6, ABI1, ABLIM1, ABLIM2, ACADL, ACADS, ACAP3, ACBD5, ACSL3, ADAM12, ADAM23, ADAMTS12, ADAMTS20, ADAMTSL2, ADAP1, ADARB2, ADAT1, ADCY5, ADCY8, ADCYAP1R1, ADD1, ADGRA3, AFAP1, AFAP1L2, AFF1, AGRN, AHR, AIFM1, AIFM3, AK9, AKAP13, ALDH18A1, ALDOC, ALG12, AMOTL1, AMPH, ANKDD1A, ANKRD11, ANKRD12, ANKRD13A, ANKRD24, ANKRD29, ANKRD49, ANKS1B, ANXA11, AP1S3, AP2A2, AP3D1, AP3M1, APBB2, APOA1, APPL1, AQR, ARAP2, ARCN1, ARFGAP1, ARFGAP3, ARGLU1, ARHGAP10, ARHGAP24, ARHGEF6, ARID4A, ARL6IP1, ARPP21, ARSJ, ASAP1, ASPG, ASPSCR1, ASTN2, ATF4, ATP10A, ATP11C, ATP1B3, ATP2B1, ATP2B2, ATP2C1, ATP6V0A1, ATP9B, AXIN2, B3GLCT, BACE1, BAIAP2, BAP1, BARHL1, BARHL2, BAZ2B, BBS10, BCAS2, BCL11B, BCL6, BCL7A, BCLAF1, BEGAIN, BIN1, BLM, BMS1, BNIP2, BOD1L1, BRD1, BRD9, BRF1, BRSK2, C2CD2L, C2CD5, CABIN1, CABLES1, CABP7, CACNA1C, CACNA1G, CACNA1H, CACNA1I, CACNA1S, CACNA2D2, CACNB3, CACNB4, CACNG2, CACNG3, CACNG5, CALD1, CAMK2A, CAMK2D, CAPRIN1, CARTPT, CASKIN1, CBFA2T3, CBX7, CC2D2A, CCBE1, CCDC149, CCDC181, CCDC71, CCDC90B, CCNG2, CCNL1, CD82, CDC42BPB, CDH18, CDH20, CDK5R1, CDK6, CDKL5, CEP131, CEP250, CEP290, CEP78, CHD1, CHD1L, CHD4, CHEK2, CHGB, CHP1, CHRM2, CHRM3, CHRNA2, CHST10, CHST2, CHUK, CIB2, CIPC, CIRBP, CIT, CLCC1, CLCN4, CLDN12, CLK4, CLMN, CLSTN1, CLSTN3, CNOT6, CNTN4, CNTN5, COL12A1, COL14A1, COL15A1, COL21A1, COL4A4, COL4A5, COMMD7, CPLX1, CPNE7, CPNE9, CPT1A, CRH, CRHR2, CRMP1, CRTC1, CRY1, CRY2, CSPG5, CSTF1, CTBP1, CTDSPL, CTNNAL1, CTNNB1, CTSB, CTSD, CTSH, CTSO, CTTN, CTTNBP2, DAZAP1, DBF4, DCAF17, DDAH1, DDB2, DDRGK1, DDX42, DDX46, DDX5, DDX51, DDX55, DENND5A, DEPDC5, DERL3, DGCR8, DGKI, DHX15, DHX38, DIDO1, DIRAS1, DKC1, DMD, DNAJC11, DNAJC17, DNER, DOCK5, DOT1L, DPF3, DPYS, DQX1, DSCAM, DST, DUS1L, DUSP1, DYNC1H1, DYSF, EEA1, EEF1A2, EEF1B2, EEF2, EFCAB14, EIF2B4, EIF2D, EIF2S2, EIF3I, EIF4A2, EIF5, EIF5B, ELAVL2, ELFN1, EML1, ENDOV, ENOX1, ENTPD6, ENTREP2, EP400, EPB41L1, EPB41L3, EPHA3, EPHB3, EPS15L1, ERLIN1, ERLIN2, ETNK1, ETV6, EVC2, EXOC1, EXOC3, EXOC7, EXOSC9, EYA2, FAM149A, FAM161B, FAM163A, FAM184A, FAM184B, FAM20A, FAM20C, FAM3C, FAM8A1, FARP2, FASN, FAT1, FAT4, FBRSL1, FBXO25, FBXO34, FBXO4, FCHO2, FGD3, FGD4, FGF13, FGF9, FGFR2, FKBP4, FMR1, FNBP1, FNBP1L, FNBP4, FOXJ2, FRAS1, FRMPD3, FRMPD4, FSTL4, FUBP1, FXN, FZR1, GABBR2, GABRA1, GABRA4, GABRD, GANC, GAS2, GCLC, GDPD5, GET4, GFRA1, GK5, GLRA2, GLUL, GMPPB, GNAL, GNB4, GNE, GNL2, GNL3, GOLIM4, GPAT4, GPATCH1, GPATCH11, GPCPD1, GPR85, GPSM2, GRAMD4, GRIA2, GRIA3, GRIN1, GRIN2A, GRIN2B, GRIP2, GRM1, GRM4, GSG1L, GTF2B, GTF2I, GTF2IRD1, GTPBP1, GUCY1A2, GULP1, GYG1, HACD1, HACD2, HDAC4, HDAC5, HDAC9, HEATR5A, HEBP2, HGH1, HLF, HMBS, HMGCL, HNRNPA2B1, HNRNPAB, HNRNPD, HNRNPDL, HNRNPH3, HNRNPU, HOOK1, HPS3, HPSE2, HS3ST1, HSCB, HSP90B1, HSPA2, HSPA4, HSPA5, HTR1B, HTR7, HYOU1, IDUA, IFT122, IFT140, IFT54, IFT57, IGFBP2, IKBKB, ILDR2, INPP4A, INPP4B, INTS1, IPO13, IQGAP1, IQSEC1, IRX2, ITGA4, ITGA8, ITM2A, ITPR2, ITSN2, JADE2, JARID2, JMJD7, KBTBD3, KCNA2, KCNAB1, KCNAB2, KCNC1, KCND2, KCNH5, KCNH8, KCNIP4, KCNJ6, KCNK13, KCNMB4, KCNN2, KCNQ2, KCTD17, KCTD5, KDELR2, KDM3B, KDM7A, KIF13A, KIF13B, KIF2A, KIF5B, KITLG, KIZ, KLHL2, KLHL36, KNDC1, KRIT1, LAMP2, LAMP5, LCA5, LCMT2, LCP1, LDLRAD3, LEKR1, LGALS1, LHX9, LIFR, LIG3, LINGO1, LLPH, LONRF3, LPAR1, LPCAT1, LRCH2, LRRC45, LRRC49, LRRC7, LRRCC1, LRRK1, LSM14B, LTBP1, LUC7L3, MADD, MAGI2, MAMDC2, MANEA, MANF, MAP1A, MAP1B, MAP4, MAP7D2, MAPK6, MAPK8IP1, MARK3, MBNL3, MBOAT1, MCAT, MCF2, MCF2L, MED12, MEGF11, MEIS1, METTL14, METTL16, MEX3B, MFHAS1, MFSD6, MGAT5, MGAT5B, MGME1, MICAL3, MICALL1, MIER3, MITF, MKNK2, MME, MMP15, MMP17, MNS1, MOSPD2, MPP3, MPP7, MRPL2, MRPL37, MRPL39, MRPL45, MSANTD4, MSH4, MSI2, MSRA, MTA1, MTCL1, MTCL3, MTIF2, MTNR1A, MTSS1, MTUS1, MXD4, MYH9, MYLK, MYLK3, MYO1A, MYO5B, MYRFL, NAA20, NAA35, NBR1, NCAPD2, NCOA3, NCOA6, NCOR2, NCSTN, NDRG4, NDST2, NECAB2, NEFL, NEFM, NEK3, NFE2L1, NFRKB, NFS1, NFU1, NFX1, NFYA, NKTR, NME6, NMT2, NOAZFP, NOC4L, NOL8, NOL9, NOP14, NOTCH2, NPTX1, NPTX2, NPY2R, NR1D2, NR2F1, NRCAM, NRN1, NSMCE4A, NT5DC2, NTAN1, NTN4, NTNG1, NUBP1, NUDT12, NUDT16L1, NUP88, NUP93, OAZ1, OBSCN, OGDHL, OGT, OLFM1, OPN3, OPRL1, OPRM1, OSBPL5, OSTF1, OTOA, OTULIN, P2RX5, P3H3, P4HA1, P4HA2, PACSIN2, PANK4, PANX2, PAPPA, PARL, PAXBP1, PCDH17, PCDH20, PCDH9, PCF11, PCIF1, PCLO, PCNT, PCOLCE2, PCP4, PCSK1, PCYT2, PDE10A, PDE4D, PDE8B, PDIA6, PDIK1L, PDZD2, PELI2, PENK, PER2, PES1, PEX5L, PEX6, PFN2, PHACTR2, PHACTR3, PHF19, PHF2, PHF20, PHF21B, PHKA2, PHRF1, PI4K2B, PIGB, PIP5K1C, PITPNC1, PITPNM3, PKDCC, PKNOX1, PLCH2, PLD1, PLEC, PLEKHA7, PLEKHD1, PLEKHG1, PLEKHM1, PLIN2, PLXNA1, PLXNA2, PLXNB2, PLXNC1, PLXND1, PM20D2, PMEPA1, PMM2, PNN, PNRC2, POC1A, POLR2C, POLR3B, POU3F4, PPARGC1A, PPFIA4, PPFIBP1, PPID, PPIE, PPIG, PPP1R17, PPP1R8, PPP2R2C, PPP3R1, PREX1, PRICKLE1, PRICKLE2, PRIMA1, PRKCA, PRKCH, PRKG2, PROM1, PROSER1, PROX1, PRPF18, PRPF39, PSD, PSD3, PSMB7, PSMC1, PSMC3IP, PSMD9, PTAR1, PTCH1, PTPN13, PTPN3, PTPN4, PTPN5, PTPRF, PTPRS, PTPRZ1, PUS1, PUS10, PVALB, PXK, R3HCC1, R3HDM4, RAB12, RAB33A, RAB3C, RAB3IL1, RAD21L1, RAD51AP1, RAF1, RALBP1, RANBP9, RASGEF1A, RASGEF1B, RASGRP3, RASSF3, RBBP6, RBFA, RBFOX1, RBM25, RBM34, RBM39, RBM45, RBM5, RCAN2, RCBTB1, RCC1, RELL1, REXO1, RGS16, RGS9, RIMKLB, RIMS3, RIMS4, RIPK1, RMDN3, RMND1, RNASEH1, RND3, RNF182, RNF20, RNF220, RORA, RPGR, RPH3A, RPL23, RPL4, RPL6, RPS16, RPS17, RPS6KA3, RRP12, RSPO3, RSRC2, RSRP1, RSU1, RTN4RL1, RUSC2, RWDD4, RYR3, SACS, SASH1, SAT1, SBK1, SCAMP5, SCLT1, SCLY, SCN2B, SDHD, SEMA3C, SEMA3D, SEMA4G, SEMA5B, SEMA6A, SERINC1, SETDB1, SF3A3, SF3B1, SFXN1, SGK2, SGSM2, SGTB, SH3PXD2A, SH3RF3, SHC3, SHISA9, SHOX2, SHROOM2, SHTN1, SIDT2, SIPA1L2, SLC12A4, SLC22A23, SLC24A2, SLC25A13, SLC25A29, SLC2A13, SLC35B1, SLC35H1, SLC38A2, SLC39A11, SLC44A5, SLC4A11, SLC5A3, SLC6A1, SLC6A6, SLC7A11, SLC7A2, SLC9A5, SLIT1, SLITRK4, SLK, SLTM, SMARCE1, SMTNL2, SNAPC4, SNRPD3, SNTG2, SNX12, SNX7, SORBS1, SORL1, SOX5, SPATA22, SPEN, SPOCK1, SPOCK2, SPTAN1, SRPK1, SRSF1, SRSF5, SSBP3, ST8SIA3, ST8SIA6, STARD3NL, STK26, STK39, STMN3, STX2, STXBP3, STXBP5, STXBP6, SUGP1, SULF2, SUN2, SV2B, SV2C, SVIL, SYAP1, SYCP1, SYF2, SYNGR1, SYNPO2, SYNPR, SYT11, SYT13, SYT6, SYTL5, TACC2, TANC1, TBC1D14, TBC1D8B, TBC1D9B, TCERG1, TCF7L2, TDRD12, TEF, TEKT1, TESC, TET1, TFAP2B, TFAP2D, TGFBR1, TGFBR2, TGS1, THOC2, THOC5, THRAP3, TKT, TLK1, TMEM123, TMEM231, TMEM25, TMEM50A, TMEM63C, TMEM65, TMSB4Y, TMTC3, TNFRSF19, TNFRSF21, TNIP1, TNRC18, TOP2B, TPBG, TPD52L2, TPMT, TRABD, TRAF5, TRAK1, TRMT6, TRPC3, TRUB1, TSHZ2, TSPAN12, TSPAN14, TSPAN18, TTBK1, TTC38, TTC39B, TTC4, TTLL4, TUB, TUBGCP4, TYRO3, U2AF1, UBA6, UBE2Q1, UBE2QL1, UBQLN4, UFL1, ULK1, USB1, USP16, USP20, USP4, USP45, USP7, USPL1, UTRN, UXS1, VAV3, VEGFC, VEZF1, VIPR1, VSTM2A, VWC2L, WAPL, WBP4, WDR1, WDR59, WDSUB1, WHAMM, WNK2, WSB1, WSCD1, WSCD2, XBP1, XKR4, XPA, XPNPEP1, YBX1, YEATS4, YIPF5, YTHDC1, ZBTB38, ZBTB47, ZBTB7C, ZC3H13, ZC3HC1, ZCCHC4, ZDHHC14, ZEB2, ZFC3H1, ZFP91, ZHX1, ZMIZ2, ZMYM3, ZNF276, ZNF318, ZNF326, ZNF385B, ZNF385C, ZNF512, ZNF804B, ZNF821, ZYX
Column: mmc6.csv--gene

Paper: PMC11937672 (part 2 of 2)
